Paper: PMC11071485
Gene lists read by software from the paper's tables and supplementary files (Rummagene). Names were converted to human gene symbols, whatever the organism studied; row order is not kept.

Column: media-2.txt--Gene
Genes (467): A4GALT AAR2 ABCA10 ACSL4 ACTMAP ACTRT2 ADAM19 ADAMDEC1 ADAMTS4 ADAMTS8 ADAMTSL5 ADCK5 ADGRE5 ADNP ADO AGMO AIFM2 AJAP1 AKAP8L ANKRD33B AP3M1 APC AQP3 ARHGAP17 ARHGEF2 ARL6IP1 ARMH4 ARPC4 ARRDC4 ASGR2 ASXL1 ATCAY ATG4B ATG4C ATOSB ATP2A3 BCHE BCL2L15 BICRAL BIRC7 BPIFB1 BTD BTN2A1 C11orf97 C12orf43 C1QTNF8 C1orf159 C1orf185 C5AR2 CA5A CA8 CACNA1B CACNA1D CAMSAP1 CATSPERG CBLL2 CC2D2A CCDC116 CCDC12 CCDC144A CCDC175 CCDC81 CCL24 CCL25 CCRL2 CD300A CD3G CD68 CD69 CDC27 CDH18 CDH23 CDK3 CDKL3 CES3 CETN3 CHADL CHID1 CHRNA6 CIB2 CISH CITED1 CKB CLCNKB CLDN2 CLDN8 CLN5 CLN6 CMYA5 COL4A2 COL5A3 COPS5 COPZ1 CORO2B CPLX4 CPNE1 CR1 CREB1 CREB5 CRTC3 CRX CSN1S1 CTDP1 CTNS CTSC CXCR2 CYP2C18 CYP2C8 CYTIP DAPP1 DCAF17 DCTD DEFB118 DEFB124 DHH DLAT DLK1 DMBT1 DMTN DNAJC6 DNASE1L1 DNM2 DOK6 DOK7 DQX1 DRC12 DRICH1 DYRK1A DZIP1 EDEM1 EFCAB3 EHD3 EHHADH EI24 EMC3 EMC6 EMC8 EP300 EPS8L1 ETV3L EXOC3L4 EXTL3 EYA1 FAM219B FAM229B FAM43A FBXO28 FBXO47 FCGR2A FCGR2B FCN1 FCRL2 FERRY3 FGB FGD6 FGF18 FGF4 FGFR1 FILIP1 FLNB FOCAD FOXA2 FOXD4 FRK FSD1L FYCO1 GAL3ST1 GALK2 GDF7 GFRA1 GGA1 GJA3 GMEB2 GOLGA5 GOSR2 GPR15 GPRIN1 GRK5 GSPT2 GSTCD GYPA HDIP1 HEATR4 HEATR5B HELZ2 HIGD1C HMX3 HNRNPA2B1 HOXD1 HPDL HSDL1 HTR2B IFITM10 IGF2BP1 IL17REL IL1RAP IL2RG INCA1 IRAG1 ISCU ITGB1BP2 IZUMO2 JAK1 JCHAIN JMJD7 JMJD7-PLA2G4B JUNB KAT14 KAT2B KCNIP3 KCNK9 KDM5A KLHL3 KLRC3 KRAS KRTAP13-4 KRTCAP2 KSR2 LCE2C LDLR LENEP LIN37 LIN9 LIX1 LMO4 LMOD1 LRCH4 LRRC43 LRRC8C LRRFIP1 LRRIQ4 LRRK2 LRTM3 LYSMD1 LZIC MACC1 MAGEC2 MAGED1 MAN2C1 MAP3K11 MAPK12 MARCHF6 MAX MBOAT2 MEA1 MED16 MEIS2 MEMO1 METTL25 MGAM MID2 MLF2 MMP19 MS4A1 MS4A7 MT1F MTMR1 MVP MYCL NECAP1 NEFM NFXL1 NIPA1 NKX6-3 NLGN1 NPC2 NR2C2 NSMAF NT5C1A NUP107 NUP54 NYNRIN OR10R2 OR2L2 OR5I1 OR8G1 OST4 OSTC OTP PABPN1L PASK PAX8 PCBP4 PCDHB5 PDCD4 PDCL PDK4 PER2 PGM2 PHF20L1 PKD2L2 PKIG PLA2G4E PLCD1 PLCD3 PLCXD2 PLEKHF2 PLEKHG5 PLOD3 PLS3 PNPLA2 PNPLA5 PPFIBP1 PPHLN1 PROB1 PROK2 PRR23B PRRG4 PRSS35 PSMB6 PTGES3L PTPN11 PTPN18 PTPN5 PTPRG PTRHD1 PTTG2 PTX4 R3HDML RAB6D RALBP1 RALYL RASAL3 RBM12 RCOR3 RETSAT RHBDD1 RIPOR1 RMDN3 RNF41 RNPEP ROGDI RPL10 RPN2 RPRM RPS4Y1 RRM2 RUSC1 S100A14 S100A2 SACK1G SCUBE1 SDC4 SEC61A1 SEC61B SELENOF SEMA4B SERINC3 SEZ6L2 SH2D4A SH2D7 SKI SLC15A1 SLC16A4 SLC19A1 SLC22A10 SLC22A8 SLC25A45 SLC27A5 SLC35B4 SLC36A4 SLC43A1 SLC6A7 SLF2 SMAD5 SMAGP SNAI1 SNRK SNTB2 SOX13 SPAG1 SPAG9 SPOPL SPRYD7 SPTBN4 SRP14 SRSF10 SRY SS18L1 SSPN SSR2 SSR3 ST8SIA4 STAB2 STAT1 STT3A STT3B SV2B SYCP2 TAB1 TAF8 TARBP1 TAX1BP3 TBC1D24 TBXAS1 TCOF1 TDRD6 TECTA TEKT4 TET3 TFAP4 TFF2 TFF3 TIMM17B TIPIN TLR7 TLR9 TMED7 TMEM217 TMEM253 TMEM39A TMEM39B TMEM63C TMEM8B TMPRSS5 TMX3 TNNC1 TNNI3K TNPO1 TOLLIP TPP2 TRAPPC8 TREH TRUB1 TSPAN14 TSR2 TUBB2A TWNK TXNDC12 TXNL1 UBE2Z UBR1 UBXN1 UBXN6 UNC5D USP11 USP29 USP36 VAX1 VPS37A WASHC2C WNT6 XPO5 YTHDC2 ZBED3 ZCCHC18 ZFP69 ZFPM2 ZFYVE21 ZNF165 ZNF180 ZNF182 ZNF211 ZNF266 ZNF343 ZNF507 ZNF547 ZNF565 ZNF568 ZNF627 ZNF662 ZNF675 ZNF765 ZNF776 ZNF778 ZNF878 ZXDA

Column: media-3.xlsx-Goo_LB_conglomerate_counts_anno-id
Genes (486): A4GALT AAR2 ABCA10 ACSL4 ACTMAP ACTRT2 ADAM19 ADAMDEC1 ADAMTS4 ADAMTS8 ADAMTSL5 ADCK5 ADGRE5 ADNP ADO AGMO AIFM2 AJAP1 AKAP8L ANKRD33B AP3M1 APC AQP3 ARHGAP17 ARHGEF2 ARL6IP1 ARMH4 ARPC4 ARRDC4 ASGR2 ASXL1 ATCAY ATG4B ATG4C ATOSB ATP2A3 BCHE BCL2L15 BICRAL BIRC7 BPIFB1 BTD BTN2A1 C11orf97 C12orf43 C1QTNF8 C1orf159 C1orf185 C5AR2 CA5A CA8 CACNA1B CACNA1D CAMSAP1 CATSPERG CBLL2 CC2D2A CCDC116 CCDC12 CCDC144A CCDC175 CCDC81 CCL24 CCL25 CCRL2 CD300A CD3G CD68 CD69 CDC27 CDH18 CDH23 CDK3 CDKL3 CDY2A CES3 CETN3 CHADL CHCHD10 CHID1 CHRNA6 CIB2 CISH CITED1 CKB CLCNKB CLDN2 CLDN8 CLK2 CLN5 CLN6 CMYA5 COL4A2 COL5A3 COPS5 COPZ1 CORO2B CPLX4 CPNE1 CR1 CREB1 CREB5 CRHR1 CRTC3 CRX CSN1S1 CTDP1 CTNS CTSC CXCR2 CYP2C18 CYP2C8 CYTIP DAPP1 DCAF17 DCTD DEFB118 DEFB124 DHH DLAT DLK1 DMBT1 DMTN DNAJC6 DNASE1L1 DNM2 DOK6 DOK7 DQX1 DRC12 DRD4 DRICH1 DYRK1A DZIP1 EDEM1 EFCAB3 EHD3 EHHADH EI24 EMC3 EMC6 EMC8 EP300 EPS8L1 ETV3L EXOC3L4 EXTL3 EYA1 FAM219B FAM229B FAM43A FBXO28 FBXO47 FCGR2A FCGR2B FCN1 FCRL2 FERRY3 FGB FGD6 FGF18 FGF4 FGFR1 FILIP1 FLNB FOCAD FOXA2 FOXD4 FRK FSD1L FYCO1 GAL3ST1 GALK2 GDF7 GFRA1 GGA1 GJA3 GMEB2 GOLGA5 GOSR2 GPR15 GPRIN1 GRK5 GSPT2 GSTCD GYPA HDIP1 HEATR4 HEATR5B HELZ2 HIGD1C HLA-DOB HMX3 HNRNPA2B1 HOXD1 HPDL HSDL1 HTR2B IFITM10 IGF2BP1 IL17REL IL1RAP IL2RG INCA1 IRAG1 ISCU ITGB1BP2 IZUMO2 JAK1 JCHAIN JMJD7 JMJD7-PLA2G4B JUNB KAT14 KAT2B KCNIP3 KCNK9 KDM5A KLHL3 KLRC3 KRAS KRTAP1-5 KRTAP10-6 KRTAP13-4 KRTCAP2 KSR2 LCE2C LDLR LENEP LILRB5 LIN37 LIN9 LIX1 LMO4 LMOD1 LRCH4 LRRC43 LRRC8C LRRFIP1 LRRIQ4 LRRK2 LRTM3 LYSMD1 LZIC MACC1 MAGEC2 MAGED1 MAN2C1 MAP3K11 MAPK12 MAX MBOAT2 MEA1 MED16 MEIS2 MEMO1 METTL25 MGAM MICA MID2 MLF2 MMP19 MS4A1 MS4A7 MT1B MT1F MTMR1 MVP MYCL NAIP NBPF11 NECAP1 NEFM NFXL1 NIPA1 NKX6-3 NLGN1 NLRP7 NPC2 NR2C2 NSMAF NT5C1A NUP107 NUP54 NYNRIN OR10R2 OR2L2 OR5I1 OR8G1 OST4 OSTC OTP OTUB2 PABPN1L PASK PAX8 PCBP4 PCDHB5 PDCD4 PDCL PDK4 PER2 PGM2 PHF20L1 PKD2L2 PKIG PLA2G4E PLCD1 PLCD3 PLCXD2 PLEKHF2 PLEKHG5 PLOD3 PLS3 PNPLA2 PNPLA5 PPFIBP1 PPHLN1 PROB1 PRODH PROK2 PRR23B PRRG4 PRSS35 PRY PRY2 PSMB6 PTGES3L PTPN11 PTPN18 PTPN5 PTPRG PTRHD1 PTTG2 PTX4 R3HDML RALBP1 RALYL RASAL3 RBM12 RCOR3 RETSAT RHBDD1 RIPOR1 RMDN3 RNF41 RNPEP ROGDI RPL10 RPN2 RPRM RPS4Y1 RRM2 RSPH10B2 RUSC1 S100A14 S100A2 SACK1G SCUBE1 SDC4 SEC61A1 SEC61B SELENOF SEMA4B SERINC3 SEZ6L2 SH2D4A SH2D7 SKI SLC15A1 SLC16A4 SLC19A1 SLC22A10 SLC22A8 SLC25A45 SLC27A5 SLC2A11 SLC35B4 SLC36A4 SLC43A1 SLC6A7 SLF2 SMAD5 SMAGP SNAI1 SNRK SNTB2 SOX13 SPAG1 SPAG9 SPOPL SPRR2E SPRYD7 SPTBN4 SRP14 SRSF10 SRY SS18L1 SSPN SSR2 SSR3 ST8SIA4 STAB2 STAT1 STT3A STT3B SV2B SYCP2 TAB1 TAF8 TARBP1 TAX1BP3 TBC1D24 TBXAS1 TCOF1 TDRD6 TECTA TEKT4 TET3 TFAP4 TFF2 TFF3 TIMM17B TIPIN TLR7 TLR9 TMED7 TMEM217 TMEM253 TMEM39A TMEM39B TMEM63C TMEM8B TMPRSS5 TMX3 TNNC1 TNNI3K TNPO1 TOLLIP TPP2 TRAPPC8 TREH TRUB1 TSPAN14 TSR2 TUBB2A TXNDC12 TXNL1 UBE2Z UBR1 UBXN1 UBXN6 UNC5D USP11 USP29 USP36 VAX1 VPS37A WASHC2C WNT6 XPO5 YTHDC2 ZBED3 ZCCHC18 ZFP69 ZFPM2 ZFYVE21 ZNF165 ZNF180 ZNF182 ZNF211 ZNF266 ZNF343 ZNF507 ZNF547 ZNF565 ZNF568 ZNF627 ZNF675 ZNF765 ZNF776 ZNF778 ZNF85 ZNF878 ZNHIT3 ZXDA
